Paper: PMC6026208
Source: Rummagene, which extracts columns of genes from supplementary tables. Genes are given as human symbols even where the study used another organism, and not in the table's order.

Column: 41467_2018_4882_MOESM9_ESM.xlsx-brain_degnorm_assayed-genes_pat-Supplementary_Data_6_Input_and_connector_genes_identified_in_a_human_brain-specific_interaction_network
Caption: fly experiments to neurodevelopment in humans, we explored the functional context of the human 1**6**  Supplementary Data 6
Genes (464): NMI NPC2 TP63 PSEN1 SPNS1 CCT5 IGFBP5 CDCA8 FAS PPP2R5C SFTPC BRCA1 GGT1 MAP3K10 KIF2C CYP2A6 BAK1 LMNA ATXN2L GTSE1 TCERG1 ARHGAP1 CCDC9 TROAP IFITM3 GRK2 POLD2 IFITM2 SERINC1 HSPA5 RNASEH2A EIF3K EIF3A SH2B1 GNB1 CCT3 TM9SF2 PPP2CA RBM10 BAD TIMP1 ZNF500 COX6A2 CASP8 COL11A2 ATG12 RPS9 PTPA DMWD CYC1 HFE CDH1 HNRNPH3 ADCY7 ATP2A1 TNFRSF1A RNF167 GJB3 HOXD4 CDH15 QKI RBM39 PSMD3 PGK1 CPSF1 PPP2R1A DVL3 SUCLA2 CAPNS1 GABARAPL1 DLGAP5 COX8A LTBP1 ANXA4 PLSCR4 ACTR3 KIF22 MUC3A GNS C1R HSP90AB1 UBE2D4 PUM2 IQGAP1 PSMC5 TRIM3 CHD3 PPP4C CDC6 DRD2 SAT1 YWHAZ SLC25A3 VASP DKC1 NHERF2 GNB2 PSMC6 LIPA POLR2E DAZAP2 UQCRC1 OTUB1 LAMP1 DDR1 TBX6 GSTA4 CLPTM1 PLEC EFR3A CDH2 DNAJA1 FYN GRK6 DOC2A HIF1A CAMK2B CAPZA1 MAPK3 ATP5F1D PICK1 AHSA1 SMAD9 PUM1 CFTR SYMPK BLCAP KCTD13 COX7A2 ATP6V0C ESR1 MAPK1 RBMX EEF1A1 NUP85 PTTG1IP GABARAP IGBP1 SMAD4 GSK3A LTBP2 NDUFS8 CIC WDTC1 KLK13 ARHGDIA PPP1CA GRN PSMC3 NELFE SRSF2 UBE2S NFIL3 UBC PPP2R5B MINK1 EIF3G UBE2D3 PSMD2 FKBP8 STAT3 SHANK2 PLA2G6 APLP2 RBX1 ADRM1 FASTK AURKA PDE4C EIF3E SOS2 SSR1 DDX39A PDIA2 UBE2V2 DMPK E2F4 LSM3 MXI1 APLP1 PFDN5 SHANK3 CDK16 NTRK3 CHPF ZNF160 FGFR1 PSMD13 IFI16 PPID IMMT PSMD8 BCL2L1 RELA PPP1CC TRIM22 BCAP31 PLD3 RHOA BAG6 SIN3B POP7 EIF3B HSP90AA1 HGH1 MAPK11 GAA RIN1 UBA1 HGS TOPBP1 USP8 GPI MYO9B CTNND2 PSMA4 LDHA TRIP13 PSMB3 AURKB TMEM160 MCM6 CD46 CLN3 PSME2 USP9X ADCY1 HSPA1B MAD2L1 RPL10A UBE2M AGPAT1 RPS5 MYO1C YPEL3 BTN3A3 PPP1R15A DDX11 PSME1 NFKB1 CRK SF3A2 MAP4K5 MCM5 TRIM28 GAS7 DNAJB5 HOXB5 CACTIN HRAS SPG7 VAMP2 ALS2CL SF3B1 BRD2 CANX TCP1 ASPHD1 IGFALS RUVBL2 HNF1A RAF1 KAT7 ATP6V0D1 BTG1 HSPB7 OGA TUFM ZNRD2 ZMYM2 WAS XRCC2 NECTIN1 PHB2 FAM193A HSPA8 SNRPG SEMA4G FOSL2 MAPK14 SNTA1 FZR1 SNRPE RPS25 SGF29 PLAAT4 ZYX ADAR SNRPF RNASET2 ATN1 UBE2L3 ARFGAP1 RPS6 STRN4 CDKN2C SUGP2 PLOD3 TAX1BP3 HERPUD1 ARPC5 ASF1B CADPS2 TIMP3 PLCG1 GRINA RGS11 EIF3H PBX1 PFKL NPIPA1 CDIPT GPR12 CALCOCO2 MAPRE1 EFNB3 BARD1 LGALS3BP ADAM15 CIRBP PSMA1 LMNB2 NEK7 PSMB9 ULK1 MOB4 HYOU1 SLC16A2 PLSCR1 MYC SFPQ CCT7 MORC3 STK24 PKD1 MLF2 PRKAR1A RNF126 IRF1 CCT6A ABCA2 MAP2K1 DDX3X RPS13 SLC25A11 B2M PGC FLII E2F1 CKS1B UQCRFS1 NUP107 GRIN1 HTR6 ABL1 CAVIN1 SRSF11 CXXC1 WIPF1 RPL13A SEZ6L2 STK10 NAMPT CDC27 CCNA2 CTNNA1 VEGFA CTNNB1 KAT5 DDX23 DRD5 NUCB1 BHLHE40 LAMP2 UBE3A LPAR2 PCNA AFF2 SRRM2 SRC MXD4 SMARCD1 ACIN1 LSM2 CHD8 ALDOA PTGES3 TUBG1 DNAJB1 PQBP1 PFN1 UBXN7 TAOK2 MAPK6 NUDC NOP53 INPPL1 CBX3 MCL1 CHAF1A NUP37 BIRC5 ENGASE FEN1 PAGR1 TXNDC9 FERMT2 SASH1 ADD3 FMR1 SUMO1 YTHDF3 PTBP1 ARID1A RERE ATP6V0B SGSM2 IPO7 MSH2 PNN EGFR ADA2 ARPC1B PRPF8 ACTN1 MCM3 CORO1A ALPG VAMP3 CDC20 NELFB DEK FLNA RNF11 PTEN PRR11 TRA2B CDH3 MAZ SMARCA4 HDAC5 RALY RB1CC1 HSPB8 PIP5K1C COX7B PKM CSE1L HLA-E HSPA1A DLGAP4 AP2S1 PPP2R5E MCM7 SKP1 AGPAT2 AKT1 HMMR PNISR PKMYT1 SCP2 ATP6AP1 FASLG BAG3

Column: 41467_2018_4882_MOESM8_ESM.xlsx-C16orf53_knockdown-DIOPT_Human_orthologs
Caption: To examine functional processes associated with 16p11.2 homologs, we selected six 16p11.2 homologs, MAPK3rl, KCTD13CG1046**5**  Supplementary Data 5
Genes (31): METTL6 SLC30A2 ADGRG7 ATIC NOL4L NENF PTER IPPK F12 ATOH8 PAGR1 PSMC4 FGGY HIBADH SLC46A3 EFHC2 UBE2L3 TMPRSS12 CROCC LSAMP PRKG1 LRRC17 HPGD CYP4X1 HPD FANCI ABCG2 HSPA1A LIPC MUC21 CFAP91

Column: 41467_2018_4882_MOESM8_ESM.xlsx-CDIPT_knockdown-DIOPT_Human_orthologs
Caption: To examine functional processes associated with 16p11.2 homologs, we selected six 16p11.2 homologs, MAPK3rl, KCTD13CG1046**5**  Supplementary Data 5
Genes (295): ACP6 NR6A1 DAW1 CAPSL PI16 MYO7A CHIA FASN AIFM3 TBXAS1 HSDL1 PLPP2 APOD PLA2G3 DHRS11 SSTR2 KDM1B METTL6 VTA1 FJX1 ZCCHC10 TSPAN9 HOXB6 SLC16A12 MPO LITAF ACY1 TNNT2 PCNA NOTO SLC25A20 NAGA CBS EFHC2 SLC2A12 MTCL3 METTL4 ERMP1 ACTN2 EPRS1 CHIT1 THBD SERPINB3 CYCS BICDL1 INS-IGF2 PLPP1 PELP1 QSOX2 RSPH1 GRID1 HES6 COPB1 RNF150 CFAP276 SLC25A3 HSPA1A POTEF TIMELESS ACP3 ASRGL1 LAP3 FBXW8 EXOG DYNLT4 DUOX1 ABTB2 MRE11 C1GALT1 TMPRSS3 NOX5 ANXA7 TRIAP1 CEP78 PRSS48 SLC25A21 AUH COTL1 PGLYRP1 ARPC3 SLC46A3 FADD TTPAL SPO11 ARG2 TEX261 CPN2 GSTO1 WDR6 CFAP20 GNS SHCBP1 DHRS13 MEGF8 LYZL4 SLC17A4 SORD SLC5A6 CDO1 SLC26A11 LHFPL2 CFAP45 P4HA3 SFRP5 HSPA5 TRIB2 ZNF770 LY6D TUBB4B EIF4E1B CTR9 SLC9B2 ANLN ZNF512B FGF20 MYL7 FAAH TMPRSS12 ALKBH7 CDIPT LIPN PHLPP1 CHMP2B ADCY2 ZFAND5 PRRX1 GLIPR1L1 ARPC4-TTLL3 HPGD NPC2 ASPH IGFALS SLC25A15 DRC8 AKR1A1 PLCB4 ZNF160 ATP2A1 SAPCD2 TMEM205 PIGN PLA2G15 ZNF384 SANBR ABCG1 ABHD4 SLC17A5 SLC6A1 MME RAB36 HSPD1 DNAH10 TRIM2 PTPN21 ACTB DDC KIAA0513 MIOX ADISSP CALML5 GRXCR1 SERPINB1 ABCG2 RIN1 GPD2 CLVS1 SLC6A9 ABCA4 FBN3 TTC12 ATP1A1 LIPC MTHFD2 BMPER ABCB1 SPON1 SMYD4 MIS12 CYP4F12 CLTRN HRG CRYAB COL1A1 SV2A AASDH ADK PEX7 CLEC4D GNMT PSMC4 UST TMSB4X MAD2L1BP BAD TBCA SRL CYP27A1 BDH1 PRDX6 GPCPD1 ABCC4 UMPS SNAI2 HAO1 UBAP1 INAFM1 LCA5 THEM6 FIBCD1 PSMA4 KRTAP5-1 GSX1 PSMD14 CIMIP2B YARS1 CYP4V2 PSMC5 ADGRG7 EPPIN-WFDC6 CPA2 GGCT GTPBP3 FANCI FAT4 ZMYND10 UBXN2B ASS1 ALPP NDUFV1 KEL P4HA1 NHERF2 PHF7 SMAD2 ZMPSTE24 ODC1 GFPT2 FRRS1 OPN4 LRMDA DNAH12 SLC22A5 SNX21 DYNC1I1 SCNN1B DHDH SLC16A14 UNC93A CYP24A1 RAD51C GALNT10 FAM161A CPA4 FSCN1 TEX9 CHDH EPN1 UGT1A6 CFAP161 LRRC20 PDCD6IP BCAT1 UBB SELENOI CD109 KCNK18 ACE LRRC56 SRRD NPTX2 CTDSP1 PTPN9 ZNF691 UGCG KLHL5 YEATS4 SCD AMY2B ASIC4 TMOD1 UBE2L3 PUDP CKS1B SLC30A3 CREG1 TADA1 MAMDC2 NUP42 ARRB2 CYP3A5 DXO ABRA MEP1A HMOX2 SLC25A29

Column: 41467_2018_4882_MOESM8_ESM.xlsx-CORO1A_knockdown-DIOPT_Human_orthologs
Caption: To examine functional processes associated with 16p11.2 homologs, we selected six 16p11.2 homologs, MAPK3rl, KCTD13CG1046**5**  Supplementary Data 5
Genes (204): IYD TXN ABCG1 ST20-MTHFS RLBP1 PYCR1 MPC2 ALG13 PAICS ANAPC7 DDC GCK NOX5 WIF1 FASN OAT ROM1 CYCS LRRC56 MOV10 ASIC2 PHEX NOL4L MUC21 MAD2L1BP ASL ORC1 CDCA8 HPD KPNA2 LYZL2 FBP2 IGFALS DICER1 PHF7 GALT DAO MUCL1 MASTL UNCX KCNAB1 CDX2 HPGD LSAMP CYP4V2 MAPK1IP1L DHTKD1 MTHFR KEL NUP42 CCNB3 KMO ADA2 PRRX1 TMLHE FBN3 INS-IGF2 RBL1 RGN GALNT10 SCD5 LIPC ACE KIF11 ZNF384 ACTB ADK RPS5 ORC2 PSAT1 CYP4F12 SPDL1 MTHFD1 NENF DYTN ABCB1 NANOS1 SHMT1 ARSI TUBG1 ZNF160 LRP2 GALK2 TTC3 TDO2 CHDH SRR PRC1 LIPF DHRS11 GLIPR1L1 KRTAP5-1 LITAF TDRD10 CPA2 HIBADH SLC25A15 DDX4 ACSBG2 ASPM CYP3A5 SLC6A9 HDHD3 AMY2B ANLN ATIC UGT1A3 PIWIL3 CPA1 CYP24A1 ALDH18A1 GART CDC20 APOB SATL1 CDC25A ESPL1 ATOH8 ERMP1 PGC ODC1 SOAT1 CHIT1 BBOX1 ADGRG7 NEK2 SHCBP1 SERPINC1 GRXCR1 MAN2B1 CCNB1 MAD2L1 PAH FANCI TMPRSS12 SLC22A13 FGGY GGCT CYP4X1 UGT1A6 IPPK P4HA1 P4HA3 SPR SARDH RIDA HSPB2 CENPE SLC37A1 RPS21 NEK11 CORO1C SPINT2 DNA2 EPPIN-WFDC6 C1GALT1 ABCG2 MEGF8 NHERF2 HAO1 INCENP EEF1B2 GLIS3 KCNAB2 SLC30A3 CLTRN YIPF6 FANCD2 EXOG MIOX TADA1 RNASEH2A NPC2 CEP192 QNG1 HSPA1A GCNA WFIKKN1 SPON1 AMT COX4I1 CPA4 SLC46A3 DCXR THBD AGXT TBXAS1 GCAT MME PRKG1 CDCA3 METTL6 MARF1 HGD CFAP91 CIP2A ECI1 ASS1 CD109 CDK1 PLA2G3 EXO1 PNP CDO1

Column: 41467_2018_4882_MOESM8_ESM.xlsx-DOC2A_knockdown-DIOPT_Human_orthologs
Caption: To examine functional processes associated with 16p11.2 homologs, we selected six 16p11.2 homologs, MAPK3rl, KCTD13CG1046**5**  Supplementary Data 5
Genes (18): SHH PARD3 CYP4X1 POTEF SCN2A KCNAB1 TMPRSS3 CCDC63 LRMDA HSPA1A CFAP91 ABCG2 NOX5 THBD ADA2 ZNF160 CYP4F12 CLTRN

Column: 41467_2018_4882_MOESM8_ESM.xlsx-KCTD13_knockdown-DIOPT_Human_orthologs
Caption: To examine functional processes associated with 16p11.2 homologs, we selected six 16p11.2 homologs, MAPK3rl, KCTD13CG1046**5**  Supplementary Data 5
Genes (201): ACP3 RPS21 MYORG KRTAP5-1 MAPK1IP1L CYP17A1 ACY1 CYP27A1 NPC2 PYCR1 SLCO4A1 NANOS1 MTHFR METTL6 GPD2 ALDH2 HSD17B14 GNAL SV2A ADK SLC25A15 FAAH CYP24A1 SCD5 GSTO1 SORD CLVS1 MAN1A2 ERMP1 YIPF6 PRSS48 KMO ASIC5 LIPI TDO2 PIGN SPINT2 MME UBE2L3 ZNF621 KEL HPD PRDX6 STRAP SLC30A3 CYCS FMO5 PI16 EEF1B2 AKR1A1 PAMR1 CFAP276 PLEC GLIPR1L1 CTDSP1 RNF4 CYP4F12 UBXN2B SPON1 ALDH16A1 MTHFD1 FAM161A ASL RLBP1 DCXR LSAMP DHRS11 DAO CDO1 DNAH10 ABCB1 FGGY OAT ODC1 ALDH18A1 CIMIP2B WDR35 UGT1A6 MEP1B CHIT1 SLC46A3 APOD ARSI CD109 AGPAT4 KCTD10 RGN ABCG2 RIDA ROM1 SARDH LYZL2 PEX7 CLTRN DYNC2I1 LIPC DHDH TMLHE TBXAS1 PGLYRP1 TMPRSS3 KCNAB1 SRR ECI1 GINS2 SCNN1B PSPH PRRX1 PAH SATL1 CRYL1 GART UGT1A3 TTC3 LITAF CFD GCK ALKBH7 CKS1B ASS1 NEK8 PHGDH ZNF160 GRID1 MUC21 KCNAB2 EPPIN-WFDC6 MPO SOAT1 ST20-MTHFS HAO1 MPC2 FRRS1 CHDH TEKT3 CPA2 CFAP43 AGXT DDC PHEX GLYCTK DHTKD1 STATH OPN4 MUCL1 FANCI PDF CYP3A5 NUP42 AMT TADA1 UBB HSDL2 GRINA CNGA2 GGCT ADSL SHH SHMT1 AQP6 FBP2 THBD GLDC IGFALS DLK1 GBA1 PSAT1 PGLYRP4 EXOG PLA2G3 ARG2 UQCRH MIOX PNLIP CNOT9 GALNT10 BBOX1 ABCC4 LRMDA ATIC FBN3 ADGRG7 HDHD3 D2HGDH DDO ADA2 ZBTB39 RAF1 GALK2 DCPH1 SLC17A5 GRXCR1 GNS HIBADH SERPINI1 CASP7 NHERF2 GALT PAICS HSPA1A ATOH8

Column: 41467_2018_4882_MOESM8_ESM.xlsx-MAPK3_knockdown-DIOPT_Human_orthologs
Caption: To examine functional processes associated with 16p11.2 homologs, we selected six 16p11.2 homologs, MAPK3rl, KCTD13CG1046**5**  Supplementary Data 5
Genes (164): DRC8 HPGD TG GCAT ACSS2 CYP3A5 CYP4V2 TTPAL TLX3 DHRS11 SPRY2 SORD PHEX GNAL HDHD3 NOX5 TALDO1 KDM1B PLA2G3 SLC25A15 MME PSMC4 POTEF RIDA TMLHE ASPM PTER COX6A2 KIF19 CYP4F12 GALT DYTN PAH ARSI BDH1 AKR1B10 CEP192 NDUFV1 KRTAP5-1 AGXT CLTRN BCAT1 ASS1 ST20-MTHFS PGGHG FSCN1 TTLL6 KCNAB2 GRXCR1 ASL SLC6A9 RGN GGCT MUC21 SHH NPC2 ROM1 PGC CFAP91 ATP6V1D LITAF PAICS ALDH16A1 ALDH2 KEL UGT1A6 DAO ABCG5 CCDC63 SAP18 ADA2 HSPA1A DNAH11 MAD2L1BP CCNB3 APOB NR4A2 LIPA GSTO1 SARDH TMPRSS12 CSAD HSD17B14 GALR1 CDO1 CPA2 TBXAS1 IPO4 CDC20 CDK1 BASP1 BKGD ECE1 SLC9B2 SMYD2 CYP26A1 ATIC ZNF160 PRRX1 CYB561D1 ABCG2 EPPIN-WFDC6 DNAAF6 TTC3 GLIPR1L1 NUF2 AMT GRINA LIPN LRMDA GALM EGR2 RLBP1 RCN1 HYI ALDH18A1 RAB36 ODAD4 FASN RGS7BP ATOH8 LRRC20 MTHFD1 ELOVL4 GALK2 AKR1B1 FMO5 PYCR1 SLC22A14 DHTKD1 SATL1 HAO1 LYZL2 UBE2L3 GCK DHDH CDCA3 ADCY2 TTPA SLC46A3 TEX9 CDCA8 SOAT1 AASDH DCXR KCNAB1 HOXA2 FGGY FSIP2 AMY2B ASIC2 HPD HGD FRRS1 OAT DRGX TKT SHMT1 NHERF2 SCD5 FABP7 CENPE CRYL1 INCENP

Column: 41467_2018_4882_MOESM11_ESM.xlsx-Figure_10_ANOVA-Second-hit_gene
Caption: 25 °C with Elav-GAL4 to achieve neuronal knockdown. Four genes, PPP4Cpp4-19C, ALDOAald, TAOK2dTao, and KIF22klp6**8**  Supplementary Data 8
Genes (40): ALDOA ZNF160 PGC TUFM IGFALS SGF29 CTNNB1 TBX6 UBE3A ADCY7 SHANK3 COX6A2 PTEN FRRS1 ATP2A1 CORO1A ABCB5 DOC2A LIPA PLEC RTN4RL2 DNAAF6 KCTD13 CNGA2 METTL6 ADA2 GNS TLCD3B CYP24A1 YPEL3 HOXD4 SH2B1 PPP4C CDIPT MAPK3 ATXN2L CHD8 RAF1 SPNS1 SCN1A
